Paper: PMC5400530
Gene lists read by software from the paper's tables and supplementary files (Rummagene). Names were converted to human gene symbols, whatever the organism studied; row order is not kept.

Column: oncotarget-08-20612.nxml--Gene; oncotarget-08-20612.nxml--Unnamed_0
Caption: was included in all models. Genotype frequencies for all variants are shown in Table **2**  Genotype counts and frequencies in Super-Seniors and controlsGeneADIPOQAPOA1APOC3APOECETPCRYL1FOXO1FOXO3HFEHPKHDRBS2KLLPAMTTPPON1
Genes (15): ADIPOQ APOA1 APOC3 APOE CETP CRYL1 FOXO1 FOXO3 HFE HP KHDRBS2 KL LPA MTTP PON1
